Gene lists read by software from the paper's tables and supplementary files (Rummagene). Names were converted to human gene symbols, whatever the organism studied; row order is not kept.

Genes (16): ATXN2 CDC123 CENPW CSK DAGLB FAF1 FAM13A HOXC6 IGF2BP2 MCM6 NCR3LG1 NT5C2 SLC39A8 TCF7L2 TOMM40 VEGFA
Column: jcav13p0436.nxml--Gene
Caption: TCGA database, including 9 normal and 78 EAC samples. Among the 69 OGG, 24.64% (**1**)  Significantly different genes expression levels between normal and EAC tissuesFAF1MCM6ADAMTS9-AS2IGF2BP2FAM13ASLC39A8VEGFACENPWDAGLBCDC123NT5C2TCF7L2NCR3LG1HOXC6ATXN2CSKTOMM40

Genes (57): ADCY5 ADCY9 AKAP6 ARAP1 ARL15 ATXN2 BCL2 CDC123 CENPW CLIP1 CPEB4 CSK DAGLB EBF1 EFCAB13 ETV5 EVI5 EYA2 FAF1 FAM13A GCKR HOXC4 HOXC6 IGF2BP2 INHBC JAZF1 KCNU1 KLF14 MACROD1 MAP4 MCM6 MTOR NCR3LG1 NT5C2 PCSK1 PDE3A PDXDC1 PEPD PIK3R1 PLEKHG1 PPARG RFLNA SLC22A3 SLC39A8 STK36 TCF7L2 TOMM40 UGT1A1 UGT1A10 UGT1A3 UGT1A4 UGT1A5 UGT1A6 UGT1A7 UGT1A8 UGT1A9 VEGFA
Column: jcav13p0436s1.xlsx-Supplementary_Table_S1-Unnamed_3
Caption: Supplementary tables  Click here for additional data file

Genes (9): CDC123 CENPW HOXC6 IGF2BP2 MCM6 NCR3LG1 SLC39A8 TOMM40 VEGFA
Column: jcav13p0436s1.xlsx-Supplementary_Table_S2-Supplementary_Table_S2_Primers_design_and_their_sequences_of_genes
Caption: Supplementary tables  Click here for additional data file

Genes (48): ADCY5 ADCY9 AKAP6 ARAP1 ARL15 ATXN2 BCL2 CDC123 CENPW CLIP1 CPEB4 CSK DAGLB EBF1 EFCAB13 ETV5 EVI5 EYA2 FAF1 FAM13A GCKR HOXC4 HOXC6 IGF2BP2 INHBC JAZF1 KCNU1 KLF14 MACROD1 MAP4 MCM6 MTOR NCR3LG1 NT5C2 PCSK1 PDE3A PDXDC1 PEPD PIK3R1 PLEKHG1 PPARG SLC22A3 SLC39A8 STK36 TCF7L2 TOMM40 UGT1A1 VEGFA
Column: jcav13p0436s1.xlsx-Supplementary_Table_S3-Supplementary_Table_S3_69_obesity-guarding_genes_expression_levels_in_esophageal_adenocarcinoma_from_TCGA_database
Caption: Supplementary tables  Click here for additional data file

Paper: PMC8771516
